Source: Rummagene, which extracts columns of genes from supplementary tables. Genes are given as human symbols even where the study used another organism, and not in the table's order.

Genes (1469): AACS, ABCA10, ABCA3, ABCA5, ABCB10, ABCB8, ABCB9, ABCC5, ABCC8, ABLIM2, ABTB3, ACAP3, ACAT1, ACBD6, ACOT7, ACTL6B, ACTN1, ACTR3B, ACVR1B, ACVR2A, ADAM11, ADAM22, ADAM23, ADAMTS10, ADAMTS19, ADAMTS20, ADARB1, ADARB2, ADCK5, ADCY1, ADCY3, ADCY5, ADCY9, ADD2, ADGRB2, ADGRB3, ADGRL1, ADGRL2, ADGRL3, AEBP2, AFAP1, AFDN, AFF2, AFF3, AGAP1, AGAP2, AGAP3, AGBL3, AGBL4, AHI1, AJAP1, AK5, ALDH1L2, ALG6, ALK, ALKBH8, AMMECR1, AMN1, AMPH, AMZ1, ANAPC10, ANGPTL2, ANK1, ANK3, ANKH, ANKMY2, ANKRD13A, ANKRD24, ANKRD30BL, ANKRD33B, ANKRD36, ANKRD36B, ANKRD36C, ANKRD50, ANKRD55, ANKS1B, ANKS6, ANO3, ANO4, ANO5, ANXA6, AP1G2, AP3B2, AP3S1, APBA1, APBB1, APLP2, ARG2, ARHGAP20, ARHGAP28, ARHGAP44, ARHGEF11, ARHGEF12, ARHGEF28, ARK2C, ARL15, ARMC9, ARPP21, ASCL1, ASIC1, ASIC2, ASIC4, ASNS, ASPHD1, ASRGL1, ASTN1, ASXL3, ATAD5, ATCAY, ATL1, ATP13A2, ATP1A1, ATP1B1, ATP2A2, ATP2B1, ATP2B2, ATP5MG, ATP6V0A1, ATP6V1A, ATP8A2, ATP8B2, ATRNL1, ATXN7L1, AUTS2, B3GAT1, B4GALNT1, B4GALNT3, B4GALNT4, B4GALT6, BACH2, BAHCC1, BAIAP3, BASP1, BBS7, BCAR1, BCHE, BCL11A, BCL11B, BCL2L14, BCL7A, BDH1, BEND6, BEX1, BEX2, BICD1, BICDL1, BIN1, BLCAP, BMAL1, BMERB1, BMPER, BOC, BPHL, BRD7, BRINP1, BRINP2, BRINP3, BRSK1, BRSK2, BSN, BTBD10, BTBD8, BTG1, BZW2, C11orf58, C16orf95, C1orf226, C1orf35, C2CD5, C2orf80, C8orf34, CA10, CA8, CABP1, CACNA1A, CACNA1B, CACNA1C, CACNA1D, CACNA1E, CACNA1G, CACNA1I, CACNA2D1, CACNA2D3, CACNB4, CACNG2, CACNG3, CACNG4, CACNG7, CACNG8, CADM2, CADM3, CALCOCO1, CALM1, CALN1, CAMK1, CAMK2A, CAMK2B, CAMK2N1, CAMK4, CAMKK1, CAMKK2, CAMKV, CAMSAP1, CAMTA1, CAND2, CAP2, CAPRIN2, CARNMT1, CASKIN1, CASP9, CASTOR2, CATSPER2, CBFA2T2, CBX6, CC2D1A, CCDC136, CCDC171, CCDC3, CCDC57, CCDC82, CCDC85A, CCDC90B, CCDC92, CCND1, CCND2, CCNG2, CCPG1, CCSAP, CCSER1, CD200, CD276, CDC42BPA, CDH10, CDH12, CDH13, CDH18, CDH2, CDH22, CDH4, CDH8, CDH9, CDHR1, CDK10, CDK8, CDKL1, CDKL5, CDON, CELF3, CELF4, CELF5, CELSR3, CEMIP2, CENPX, CEP126, CEP170B, CEP57, CEP97, CERS5, CERS6, CGREF1, CHCHD6, CHD3, CHD5, CHD7, CHGA, CHGB, CHL1, CHN1, CHRD, CHRM2, CHRM3, CHSY3, CIAO3, CIT, CKMT1B, CLCN4, CLNS1A, CLSTN1, CLSTN2, CLSTN3, CLVS1, CLVS2, CNIH3, CNKSR2, CNNM1, CNOT6, CNRIP1, CNTFR, CNTN3, CNTN4, CNTN5, CNTN6, CNTNAP1, CNTNAP2, CNTNAP4, CNTNAP5, COBL, COG1, COG6, COL19A1, COL25A1, COL26A1, COL4A3, COL6A1, COLQ, COPG2, COQ8A, CORO6, COX11, CPLX1, CPLX2, CPNE3, CPNE4, CPSF4, CPT1C, CRLF3, CRMP1, CROCC, CRPPA, CRTAC1, CSMD1, CSMD2, CSMD3, CSRNP2, CSRNP3, CTC1, CTIF, CTNNA2, CTNNAL1, CTSF, CUX2, CXADR, CYB5D2, CYFIP2, CYP46A1, CYP7B1, CYRIA, DAAM1, DAB1, DACH2, DBN1, DCC, DCX, DENND5B, DGKB, DGKH, DGKI, DGKQ, DGKZ, DIAPH1, DIRAS2, DLG2, DLG3, DLGAP1, DLGAP2, DLGAP3, DLGAP4, DNAH14, DNAH6, DNAJB2, DNAJC6, DNM1, DNM1L, DOCK3, DOCK9, DOK6, DOP1B, DPF1, DPP6, DPY19L2, DPYSL5, DRC2, DRP2, DSCAM, DSCAML1, DSTN, DTNB, DTX1, DTX3, DUSP26, DYNC1I1, DYNC1I2, DYNC1LI1, DYNC2I1, DZIP1, DZIP3, EBF4, EBPL, ECE1, EDIL3, EFCAB5, EFCAB7, EFHD2, EFNA5, EGFR, EIPR1, ELAPOR1, ELAPOR2, ELAVL2, ELAVL3, ELAVL4, ELFN2, ELMOD1, ELN, EMID1, EML2, EML5, EML6, ENC1, ENOX1, ENTREP2, EPB41, EPB41L1, EPB41L4B, EPB41L5, EPHA5, EPHA6, EPHA7, EPHB2, ERC1, ERC2, ERICH3, ERO1B, ESR2, ESRRG, ESYT2, ETFDH, EVL, EXD2, EXOC6, EXOC7, EXT2, EXTL3, EYS, FAAH2, FAIM2, FAM110B, FAM117B, FAM135B, FAM171B, FAM174B, FAM184A, FAM184B, FAM185A, FAM219A, FAM78B, FANCA, FASTKD1, FAXC, FBXL2, FBXO16, FBXO44, FBXW7, FGD1, FGF12, FGF13, FGF14, FGF9, FHL1, FHOD3, FILIP1L, FLRT2, FNBP1L, FOCAD, FOXN2, FRAS1, FRMD3, FRMD4A, FRMPD4, FRRS1L, FSD1, FSTL4, FSTL5, FXYD7, FZD3, G3BP2, GABARAPL1, GABBR2, GABRA2, GABRA3, GABRB1, GABRB2, GABRB3, GABRG2, GABRG3, GAD1, GADD45G, GALNT11, GALNT14, GALNT17, GALNT18, GALNT8, GALNT9, GALNTL6, GAP43, GAS2, GDAP1, GDAP1L1, GFOD1, GFRA1, GGT7, GIT2, GLCE, GLDC, GLIPR1L1, GLMN, GLRA3, GLRB, GLS, GLS2, GMCL1, GMDS, GNAI1, GNAL, GNAO1, GNAS, GNB5, GNG2, GNG4, GOLGA8B, GOLT1B, GPALPP1, GPC1, GPI, GPLD1, GPR137C, GPR155, GPR158, GPR162, GPR176, GPR19, GPRASP1, GPSM1, GRAMD4, GRB10, GREB1, GRIA1, GRIA2, GRIA3, GRIA4, GRIK1, GRIK2, GRIK3, GRIK4, GRIK5, GRIN1, GRIN2A, GRIN2B, GRIP1, GRK4, GRM1, GRM5, GRM7, GRM8, GSE1, GSG1L, GSTA4, GUCY1A2, HACL1, HAGH, HAPLN1, HCN1, HDAC9, HDGFL3, HDX, HECTD2, HECTD4, HECW1, HECW2, HES6, HFM1, HIC2, HID1, HIP1R, HIVEP1, HIVEP2, HIVEP3, HLF, HMX1, HOMER1, HOOK2, HOXD3, HPRT1, HRK, HS6ST2, HS6ST3, HSF2, HSF4, HSPA12A, HSPA4L, HSPH1, HTR2C, HUNK, HYDIN, ICA1, ICA1L, IFT20, IFT81, IGF1R, IGSF21, IGSF8, IGSF9B, IL1RAPL2, IL7, INTS1, IQCJ-SCHIP1, IQSEC1, IQSEC3, JAKMIP1, JMY, JPH3, JPH4, JPT1, KALRN, KAT6B, KATNAL2, KAZN, KCNAB1, KCNAB2, KCNB1, KCNB2, KCNC1, KCNC2, KCND3, KCNH1, KCNH2, KCNH3, KCNH5, KCNH7, KCNIP4, KCNJ3, KCNJ6, KCNK10, KCNMA1, KCNQ1, KCNQ2, KCNQ3, KCNT1, KCTD1, KCTD16, KDM1A, KDM5B, KDM6B, KHDC1, KHDRBS2, KHDRBS3, KIAA0319, KIAA0513, KIAA0825, KIAA0930, KIAA1217, KIAA1549, KIAA1549L, KIF18B, KIF1A, KIF21A, KIF26B, KIF2A, KIF3A, KIF3B, KIF3C, KIF5A, KIF5C, KIFAP3, KIFC2, KIRREL1, KIRREL3, KITLG, KLF12, KLHDC8A, KLHL13, KLHL23, KLHL29, KLHL7, KLRC4-KLRK1, KLRD1, KMT2A, KMT5B, KNDC1, KRR1, KSR2, L2HGDH, LANCL2, LARGE1, LARP1B, LCA5, LCLAT1, LDB2, LGALS8, LHFPL4, LINC02210-CRHR1, LINGO1, LINGO2, LMNB1, LMO3, LMO4, LMO7, LMTK2, LMTK3, LNX1, LONRF2, LPAR2, LPCAT1, LPCAT3, LPCAT4, LRFN2, LRFN5, LRP12, LRP3, LRP8, LRRC37A3, LRRC4B, LRRC4C, LRRC7, LRRFIP1, LRRN1, LRRN2, LRRTM2, LRRTM3, LRRTM4, LY6H, LZTS3, MACO1, MACROD1, MACROD2, MACROH2A2, MADD, MAGI1, MAK, MAP1A, MAP1B, MAP1LC3A, MAP2, MAP2K4, MAP3K13, MAP3K9, MAP6, MAPK10, MAPK11, MAPK8IP1, MAPK8IP2, MAPK9, MAPKBP1, MAPRE3, MARK1, MAST1, MAST2, MATCAP1, MB21D2, MCF2L, MCTP1, MDGA1, MDGA2, MDH1, ME3, MED31, MED6, MEGF11, MEGF8, MEIS3, MEST, METTL6, MFAP3, MFN1, MGAT3, MGAT5B, MICAL2, MICAL3, MICU1, MICU2, MICU3, MINDY2, MLIP, MLLT3, MMP17, MMP24, MNS1, MPHOSPH8, MPHOSPH9, MPP2, MPPED2, MROH1, MRPL48, MRPS16, MRPS25, MRTFB, MSH2, MSH6, MSRA, MTCL1, MTMR12, MTMR7, MTSS1, MTUS2, MYH10, MYO16, MYO1D, MYRFL, MYRIP, MYT1L, N4BP2, NAA38, NALF1, NBEA, NBPF1, NBPF3, NCALD, NCLN, NCS1, NDFIP1, NDFIP2, NDRG4, NDST3, NDST4, NDUFAF2, NDUFAF6, NDUFV1, NEBL, NECAB1, NECTIN1, NEDD4L, NEGR1, NEK10, NELL1, NELL2, NETO1, NETO2, NEURL1, NEXMIF, NFASC, NFIB, NFIX, NHS, NIN, NKAIN1, NKAIN2, NKD1, NKIRAS1, NLGN4X, NLN, NMNAT2, NMNAT3, NOL4, NOL4L, NOP56, NOP58, NOPCHAP1, NOS1, NOS1AP, NOVA2, NOXA1, NPAS2, NPIPA1, NPTN, NPTXR, NQO2, NR1D2, NR6A1, NREP, NRG1, NRG2, NRGN, NRP1, NRSN1, NRXN1, NRXN2, NRXN3, NSD3, NSF, NSG2, NTRK3, NUAK1, NUCB2, NUP210, NUP210L, NWD2, NXPH1, NYAP2, ODF2L, OGFR, OLA1, OLFM1, OLFM3, OPCML, OPTN, OR4N2, ORC4, OSBP2, OSBPL10, OSBPL5, OSBPL8, OTOGL, OXR1, P4HA3, PACRG, PAK1, PAK3, PAK5, PALM, PALM2AKAP2, PANK3, PARD6G, PARP11, PARP16, PARVA, PATJ, PBX1, PCBP3, PCDH11X, PCDH11Y, PCDH19, PCLO, PCNX2, PCSK1N, PCSK2, PDCD7, PDE10A, PDE1A, PDE2A, PDE4A, PDE4D, PDE5A, PDIA2, PDS5B, PDXDC1, PDZRN4, PEMT, PEX3, PGAP1, PGBD5, PGP, PHACTR1, PHTF1, PI4KA, PIGL, PIGZ, PIK3C2B, PILRB, PIP5K1C, PISD, PKD1, PKIA, PLBD2, PLCH1, PLCL2, PLD3, PLEKHA6, PLGLB1, PLPP5, PLPP7, PLPPR1, PLPPR4, PLPPR5, PLXNA1, PLXNA2, PLXNA4, PNKD, PNMA2, PNMA3, PNPLA7, PODXL2, POLR2A, POU2F2, POU6F1, POU6F2, PPFIA2, PPFIA3, PPFIA4, PPFIBP1, PPIP5K1, PPIP5K2, PPM1E, PPM1H, PPME1, PPP1R13B, PPP1R16B, PPP2R2C, PRDM2, PRDM8, PREPL, PRKAA2, PRKACB, PRKAR1B, PRKAR2B, PRKCB, PRKCI, PRKCZ, PRKG1, PRKG2, PRMT8, PROX1, PRPF39, PRPSAP2, PRR16, PRSS48, PRSS51, PSD, PSD2, PSD3, PSIP1, PTK7, PTMS, PTPN4, PTPN5, PTPRD, PTPRN, PTPRN2, PTPRO, PTPRR, PTPRS, PUS7L, PXDNL, PXYLP1, QTMAN, R3HDM1, RAB11FIP4, RAB15, RAB26, RAB27B, RAB3C, RAB40C, RAB9B, RABGAP1L, RAI1, RALGPS1, RALYL, RANBP17, RAP1GAP, RAP1GAP2, RAPGEF2, RAPGEF4, RAPGEF5, RAPGEFL1, RAPH1, RARB, RASA2, RASAL2, RBFOX1, RBFOX2, RBFOX3, RBM4B, RBMS3, RCAN2, REC8, REDIC1, REEP1, REEP2, REEP5, RELN, REPS2, RERG, RFC3, RFLNA, RFX7, RFXAP, RGMB, RGS17, RGS6, RGS7, RGS7BP, RHBDL1, RHOT2, RIC3, RIMBP2, RIMS1, RIMS2, RINT1, RIPOR1, RIPOR2, RIT2, RMND5A, RNASEH2C, RND3, RNF103-CHMP3, RNF112, RNF157, RNF175, RNF24, RNF44, RNFT2, ROBO1, ROBO2, ROCK2, RPH3A, RPS6KA6, RPS6KL1, RTF1, RTN3, RUNDC3A, RUNDC3B, RUNX1T1, RUSC2, RYR2, RYR3, SAMD12, SAMTOR, SARM1, SCAI, SCAMP5, SCG2, SCG3, SCG5, SCMH1, SCN2A, SCN3A, SCN3B, SCN8A, SDF4, SDK2, SEL1L3, SEM1, SEMA3A, SEMA5B, SEMA6C, SERPINI1, SETBP1, SEZ6, SEZ6L, SEZ6L2, SFXN1, SGCE, SGCZ, SGIP1, SH3BGRL2, SH3BP5, SH3GL2, SH3GL3, SH3PXD2A, SHANK1, SHANK2, SHANK3, SHC3, SHF, SHISA6, SHISA9, SHOC1, SIDT1, SIK2, SIMC1, SIPA1L3, SLC12A2, SLC12A5, SLC12A8, SLC16A7, SLC1A1, SLC22A17, SLC22A3, SLC24A2, SLC24A3, SLC25A12, SLC25A42, SLC29A4, SLC2A13, SLC35F1, SLC35F3, SLC36A4, SLC37A3, SLC38A1, SLC39A10, SLC39A6, SLC41A2, SLC44A5, SLC45A4, SLC4A10, SLC4A3, SLC4A8, SLC6A17, SLC6A6, SLC7A14, SLC8A2, SLC8A3, SLC9A5, SLC9A7, SLC9D1, SLCO5A1, SLF1, SLIT1, SLIT2, SMC6, SMPD3, SMYD2, SNAP25, SNAP91, SNED1, SNRK, SNRPN, SNTB2, SNTG1, SNX32, SOBP, SORBS2, SORCS1, SORCS2, SOX11, SOX4, SPAG16, SPATA7, SPC25, SPCS2, SPDL1, SPDYE3, SPHKAP, SPIN3, SPIRE2, SPOCK1, SPRED2, SPSB4, SPTAN1, SPTBN2, SPTBN4, SRCIN1, SRGAP3, SRPK1, SRRM3, SRRM4, SSBP3, SSR1, SSR2, SSX2IP, ST3GAL2, ST6GAL2, ST6GALNAC5, ST8SIA3, ST8SIA5, STAG3, STAU2, STK32B, STK39, STMN1, STMN2, STMN3, STMN4, STOX2, STRAP, STRBP, STX1A, STX1B, STX6, STXBP1, STXBP5, STXBP5L, STXBP6, SUB1, SUN1, SUSD1, SUSD4, SV2A, SV2B, SVEP1, SVOP, SYBU, SYN2, SYN3, SYNC, SYNE1, SYNE2, SYNGR1, SYNJ1, SYNPR, SYP, SYT1, SYT11, SYT14, SYT16, SYT7, TACC2, TAFA1, TAFA2, TAGLN3, TAPT1, TARBP1, TARS3, TATDN3, TBC1D19, TBC1D30, TBC1D9, TBCD, TCAF1, TCAIM, TCF20, TCF4, TDG, TEK, TENM1, TENM2, TENM3, TEX9, TFAP2E, TFDP2, TFR2, THEM4, THOC3, THRB, THSD7A, THY1, TIAM2, TIPRL, TLE2, TLE5, TMEFF2, TMEM106B, TMEM108, TMEM120B, TMEM131L, TMEM132B, TMEM132D, TMEM145, TMEM161B, TMEM178A, TMEM178B, TMEM179, TMEM181, TMEM196, TMEM25, TMEM39B, TMEM59L, TMEM63B, TMEM63C, TMX4, TNFRSF25, TNRC6C, TOM1L1, TOP2B, TOP6BL, TOX, TOX3, TPPP, TPTE, TPTE2, TPTEP2-CSNK1E, TRANK1, TRERF1, TRHDE, TRIM13, TRIM24, TRIM36, TRIM37, TRIM44, TRIM67, TRMT61B, TRMT9B, TRPC1, TSC22D1, TSEN54, TSHZ1, TSHZ2, TSHZ3, TSNARE1, TSPAN11, TSPAN13, TSPAN5, TSPAN9, TSPOAP1, TSPYL2, TTC19, TTC21B, TTC3, TTC39C, TTC7B, TTC9B, TTLL11, TUB, TUBB, TUSC3, TVP23A, TXLNG, TXNDC16, TXNL4A, UBAP1L, UBE2H, UBE2O, UBE2QL1, UBE3A, UBN2, UBXN6, UCHL1, UCHL3, ULK1, ULK2, UNC13A, UNC13C, UNC45A, UNC5A, UNC5D, UNC79, UNC80, UPP1, UPP2, USP11, USP43, USP49, UTP23, UXS1, VAT1L, VAV3, VEZT, VIPR2, VOPP1, VPS13A, VPS9D1, VSNL1, VSTM2B, VWC2, VWC2L, WASF1, WDR17, WSCD1, WSCD2, XKR4, XKR6, XXYLT1, XYLB, XYLT1, YPEL1, YTHDC2, YWHAG, YWHAZ, ZBTB38, ZC2HC1A, ZDHHC11B, ZDHHC22, ZER1, ZFAND1, ZFHX2, ZFP2, ZFP30, ZFP64, ZFP82, ZFP90, ZFPM2, ZFR2, ZFYVE27, ZFYVE28, ZFYVE9, ZMAT4, ZNF133, ZNF195, ZNF213, ZNF251, ZNF253, ZNF273, ZNF33B, ZNF382, ZNF385B, ZNF385D, ZNF420, ZNF423, ZNF439, ZNF483, ZNF493, ZNF510, ZNF519, ZNF532, ZNF536, ZNF540, ZNF565, ZNF66, ZNF675, ZNF682, ZNF704, ZNF804A, ZNF804B, ZNF821, ZNF883, ZNF91, ZNF98, ZNRF1, ZSWIM5, ZYG11B
Column: mmc3.xlsx-markers_in_paired_data-Unnamed_7

Genes (1082): ABCA2, ABCA5, ABCA6, ABCA8, ABCA9, ABCD4, ABCG1, ABHD12, ABHD17A, ABHD17B, ABHD5, ABHD6, ABTB2, ACACB, ACER3, ACSS2, ACTN2, ACTN4, ACYP1, ADAM10, ADAM12, ADAM19, ADAMTS14, ADAMTS18, ADAMTS19, ADAMTSL3, ADARB2, ADCY3, ADCY5, ADD3, ADIPOR2, ADORA1, ADSS2, AFDN, AFMID, AGAP1, AGMO, AGO2, AGPAT4, AGTPBP1, AHI1, AIG1, AK5, AKAP6, AKIRIN1, ALDH8A1, AMBRA1, AMD1, AMER2, AMN1, AMPD3, ANAPC5, ANK2, ANK3, ANKH, ANKIB1, ANKRD18A, ANKS1B, ANKS6, ANLN, ANO4, ANXA4, AOPEP, AP1S2, APBB1, APBB2, APLP1, APOD, APP, APPBP2, ARAP2, ARFGEF3, ARHGAP1, ARHGAP17, ARHGAP21, ARHGAP22, ARHGAP23, ARHGAP33, ARHGEF1, ARHGEF2, ARHGEF37, ARID4B, ARL6IP5, ARRDC2, ART3, ASPA, ASPHD1, ATE1, ATG13, ATG4C, ATL1, ATOSA, ATP10B, ATP11A, ATP11B, ATP1A1, ATP1B1, ATP8A1, ATXN1, AUH, AVEN, AZIN2, B3GAT1, BACE1, BACE2, BACH2, BAIAP2L2, BBS2, BBS9, BBX, BCAS1, BCAS3, BCL2, BCL2L1, BEST1, BIN1, BOK, BRF1, BRMS1L, BTBD3, BTBD8, C10orf90, C12orf76, C1GALT1, C1orf122, C1orf198, C21orf91, C9orf85, CA2, CABCOCO1, CADM1, CALD1, CALN1, CAMK2N1, CAMKMT, CARNS1, CATSPERE, CATSPERG, CATSPERT, CAVIN4, CBFA2T2, CBFB, CBR1, CBX7, CCDC112, CCDC122, CCDC82, CCDC88A, CCNQ, CCNY, CCP110, CD164, CD22, CD46, CD47, CD55, CDC14B, CDC42BPA, CDC42BPB, CDH19, CDH20, CDH8, CDIN1, CDK17, CDK18, CDK19, CDKL2, CDKL5, CELSR2, CEP170, CEP85, CERCAM, CES4A, CFTR, CHADL, CHKA, CHRM5, CHST3, CLASP2, CLASRP, CLCA4, CLCN4, CLDND1, CLIP4, CLMN, CLTA, CMTM4, CMTM5, CNDP1, CNKSR3, CNNM2, CNOT2, CNP, CNTN2, CNTNAP3, CNTNAP4, COBL, COL16A1, COL18A1, COL4A5, COL9A2, COL9A3, COLGALT2, CORO2B, CPB1, CPB2, CPD, CPEB1, CPEB2, CPM, CPNE2, CPOX, CPPED1, CPQ, CRADD, CREB5, CRTC3, CRYAB, CRYBG3, CRYL1, CSRP1, CTBS, CTNNA3, CTTN, CUEDC1, CXADR, CYB5R4, CYBRD1, CYLD, CYP27A1, CYP2J2, CYP7B1, CYREN, CYRIB, CYTH1, DAAM2, DAPK2, DENND5A, DEPDC1B, DEPTOR, DICER1, DIP2B, DIP2C, DIPK1C, DIPK2A, DIPK2B, DIS3L2, DIXDC1, DLC1, DLG1, DLG2, DMD, DMXL1, DNAH17, DNAJB2, DNAJC1, DNAJC6, DNM2, DNM3, DOCK1, DOCK10, DOCK3, DOCK5, DOCK9, DPYD, DPYSL2, DPYSL5, DSCAML1, DTNB, DTX4, DYM, DYNC1I1, DYNC1I2, ECPAS, EDA, EDIL3, EEIG1, EFHD1, EFR3B, ELAPOR2, ELAVL3, ELF1, ELF2, ELL2, ELMO1, ELOVL1, ELOVL5, ELOVL7, EMC2, EML1, EML2, ENDOD1, ENO4, ENOSF1, ENOX1, ENOX2, ENPP2, ENPP6, EPB41L1, EPB41L2, EPB41L3, EPB41L4A, EPHB2, EPS15, EPS8, ERBB3, ERBIN, ERMN, ERMP1, EVA1C, EVI5L, EXOC6B, EXTL3, EYA4, EZH1, FA2H, FAAH, FAF1, FAHD2B, FAM107B, FAM114A1, FAM124A, FAM13B, FAM13C, FAM169A, FAM171A1, FAM221A, FAM222A, FAM234A, FANCL, FAR1, FARP2, FAT4, FAXDC2, FBN1, FBXL7, FBXO32, FBXO7, FCHO1, FDFT1, FERMT2, FEZ1, FGF1, FGFR2, FHIT, FKBP5, FMNL2, FMNL3, FMO5, FN3K, FNBP1, FNIP2, FOLH1, FOXN2, FOXO1, FRK, FRMD4B, FRMD5, FRYL, FSTL5, FTH1, FUT8, GAB1, GAB2, GAL3ST1, GALK2, GALNT6, GALNT7, GAREM1, GARNL3, GAS2, GAS7, GATAD1, GATM, GCA, GCLC, GINM1, GIPC1, GIT1, GLCE, GLDN, GLIPR2, GLTP, GNAI1, GNAO1, GNG7, GPC5, GPHN, GPI, GPIHBP1, GPM6B, GPR137C, GPR37, GPRC5B, GPSM2, GRB10, GRID1, GRM3, GSN, GXYLT2, HACD2, HAPLN2, HBS1L, HCN2, HDAC11, HECW2, HEG1, HEPACAM, HEPN1, HERC3, HHIP, HID1, HINT3, HIP1, HIP1R, HIPK2, HIVEP3, HP1BP3, HS3ST5, HSD17B4, HSP90AA1, HSPA12A, HTATIP2, HTRA1, IFIT3, IGSF11, IGSF8, IKZF2, IL1RAPL1, ILKAP, INF2, INPP1, INPP5A, INPP5F, INSR, INTS13, INVS, IP6K3, IPO13, IQCJ-SCHIP1, IQGAP1, IRAK2, ITCH, ITGA2, ITPRID2, ITSN2, IWS1, JADE2, JAKMIP3, JAM3, KANK1, KANK4, KATNIP, KCNH8, KCNJ2, KCNK1, KCNMB4, KCTD3, KCTD8, KDM4C, KDM5D, KDM6A, KIAA0232, KIAA0586, KIAA0930, KIAA1755, KIAA1958, KIDINS220, KIF13A, KIF13B, KIF16B, KIF19, KIF5C, KIF6, KIFC3, KIRREL3, KLF13, KLF3, KLF9, KLHDC1, KLHL2, KLHL24, KLHL3, KLHL32, KLHL4, KLK6, L3MBTL4, LAMA2, LAMP2, LANCL1, LARP6, LDB3, LDLRAP1, LGI3, LGR4, LGR5, LHPP, LIMCH1, LIN52, LIN54, LIPA, LIPE, LITAF, LMTK1, LPAR1, LPGAT1, LRP2, LRRC1, LRRC63, LRRC7, LRRC8B, LRRFIP2, LRRTM3, LSS, LTBP1, LURAP1, LZTS2, MAG, MAGEC3, MAGI1, MAGI2, MAL, MAN2A1, MAN2A2, MAP3K7, MAP4K4, MAP4K5, MAP7, MAP7D1, MAPK8IP1, MAPRE2, MAST3, MAX, MBNL2, MBOAT2, MBP, MDM2, MED27, MEGF10, MEGF9, MEIS1, MFAP3L, MFGE8, MFSD6, MGMT, MICAL2, MICAL3, MICU3, MINDY2, MINK1, MIPEP, MITF, MLH3, MMAB, MMS22L, MOB3B, MOBP, MOG, MON2, MOSPD2, MPC1, MPDZ, MPP2, MTCH1, MTMR10, MTMR2, MTMR7, MTURN, MTUS1, MUSK, MVB12B, MVK, MXI1, MYH11, MYLIP, MYLK, MYO15B, MYO18A, MYO1D, MYO1E, MYO5A, MYO6, MYO9B, MYRF, MYRIP, NAALAD2, NAIP, NALCN, NAP1L4, NAPEPLD, NASP, NCAM2, NCBP3, NCKAP5, NCOA6, NCOA7, NDE1, NDFIP2, NDRG1, NDST1, NECAB1, NEK3, NEO1, NFASC, NFKB1, NFKBIZ, NHLRC3, NINJ2, NIPA1, NIPAL3, NKAIN2, NKX6-2, NLGN4Y, NLK, NME9, NMUR2, NOL4L, NOX4, NPC1, NRBP2, NRXN2, NRXN3, NSMCE2, NT5DC1, NTM, NTNG2, NUAK1, NXPE3, OPALIN, OSBP2, OSBPL1A, OSBPL9, OSTF1, OTUD7A, OTUD7B, P3H2, PACC1, PACS2, PADI2, PAFAH1B2, PAK2, PALM2AKAP2, PALS1, PAPSS1, PAQR4, PAQR6, PCCB, PCDH9, PCGF5, PCMT1, PCSK6, PCYT1B, PDE1A, PDE1C, PDE4B, PDE6B, PDE8A, PDGFA, PDK4, PDS5B, PEPD, PEX5L, PGBD5, PHACTR3, PHAF1, PHF11, PHIP, PHKA2, PHLDA3, PHLDB1, PHLPP1, PHTF2, PI16, PICALM, PICK1, PIEZO2, PIGH, PIK3C2B, PIP4K2A, PIR, PIWIL4, PKD2, PKP4, PLA2G4C, PLAAT3, PLCH2, PLCL1, PLD1, PLD3, PLD5, PLEKHA1, PLEKHB1, PLEKHG1, PLEKHG3, PLEKHH1, PLEKHM3, PLIN3, PLLP, PLOD3, PLP1, PLPP1, PLPP2, PLPP4, PLS3, PLXND1, PMP22, POC1B, POLK, POLR2F, PPA1, PPFIBP1, PPM1B, PPM1H, PPP1CA, PPP1R12B, PPP1R14A, PPP1R16B, PPP1R21, PPP2R1B, PPP2R2A, PPP2R2B, PPP2R2C, PPP2R3A, PPP4R2, PRDM2, PRELID2, PREX1, PREX2, PRIMA1, PRKACB, PRKAR2A, PRKCQ, PRKCZ, PRKX, PRNP, PROX1, PRR18, PRR5L, PRUNE2, PSD3, PSEN1, PSRC1, PTBP2, PTK2, PTMA, PTP4A2, PTPDC1, PTPN11, PTPN13, PTPRD, PTPRF, PTPRK, PWWP2A, PXK, QDPR, QKI, QTMAN, R3HCC1, RAB11FIP4, RAB30, RAB40B, RAD21, RAI14, RALGAPA1, RALGAPA2, RALGDS, RALGPS1, RANGAP1, RAP1A, RAP1GDS1, RAPGEF3, RAPGEF5, RASGEF1C, RASGRF1, RASGRF2, RASGRP3, RASSF2, RBFOX1, RBM11, RBPJ, RCAN1, RCAN2, RCAN3, RCBTB1, RDX, RELCH, REPS2, RETREG1, RFC1, RFFL, RFTN2, RGCC, RGL1, RHBDL2, RHOBTB1, RHOU, RILPL1, RMC1, RNF125, RNF13, RNF130, RNF141, RNF144A, RNF152, RNF217, RNF220, RNH1, RNLS, ROBO1, ROGDI, RPS6KA5, RRBP1, RTKN, RTN4, RTTN, RUFY2, RYBP, RYR2, S100B, SALL1, SAMD12, SAMD4B, SASH1, SCARB2, SCCPDH, SCD, SEC14L5, SECISBP2L, SELENOP, SELENOW, SEMA3B, SEMA3C, SEMA4B, SEMA4C, SEMA4D, SEMA6A, SERAC1, SERPINI1, SESN1, SESTD1, SETD7, SGCD, SGIP1, SGK1, SGK2, SGK3, SGMS1, SGPP1, SH3BP4, SH3GL3, SH3GLB2, SH3KBP1, SH3PXD2A, SH3TC2, SH3YL1, SHANK3, SHC4, SHROOM1, SHROOM4, SHTN1, SIDT2, SIK2, SIK3, SIRT2, SLAIN1, SLC11A2, SLC12A2, SLC13A3, SLC22A15, SLC22A23, SLC24A2, SLC25A13, SLC25A29, SLC27A1, SLC31A2, SLC35D2, SLC35E3, SLC35F3, SLC38A9, SLC39A11, SLC44A1, SLC45A3, SLC48A1, SLC4A8, SLC5A11, SLC6A6, SLC6A8, SLC6A9, SLC7A14, SLCO1A2, SLCO3A1, SLF2, SMURF1, SNCA, SNX1, SNX24, SNX29, SNX30, SNX6, SNX9, SORCS2, SORT1, SOX10, SPART, SPATA1, SPATA22, SPATA6, SPINT2, SPNS2, SPOCK1, SPOCK3, SPP1, SPSB1, SPTLC2, SRCIN1, SREBF1, SRPK2, SRRM1, SSBP3, SSH2, ST18, ST3GAL4, ST6GALNAC3, STARD13, STARD7, STARD9, STAT2, STEAP1B, STK39, STMN1, STMN4, STOX2, STRN, STXBP3, STXBP6, SUN2, SV2B, SVIP, SYNDIG1, SYNE3, SYNJ2, SYPL1, SYT14, SYT9, SYTL2, TACC1, TAFA4, TALDO1, TANGO2, TARS3, TATDN1, TBC1D12, TBC1D2, TBCB, TBL1X, TCP11L2, TECPR2, TECR, TEF, TESK2, TF, TFEB, TIMP2, TJAP1, TJP1, TLE4, TLL2, TMC6, TMC7, TMCC2, TMCC3, TMED10, TMEFF2, TMEM117, TMEM123, TMEM144, TMEM165, TMEM184B, TMEM235, TMEM258, TMEM260, TMEM59, TMEM63A, TMEM64, TMEM87A, TMEM98, TMTC2, TMTC4, TOB2, TOGARAM1, TP53TG5, TPCN1, TPD52, TPPP, TPRN, TPTEP2-CSNK1E, TRAFD1, TRAPPC10, TRIM13, TRIM2, TRIM62, TRIP4, TRPC4AP, TRPM6, TSC22D3, TSGA10, TSPAN15, TSPAN5, TTC7A, TTL, TTLL11, TTLL5, TTLL7, TTYH2, TUBA1A, TULP4, TYRO3, UACA, UBAP1L, UBE2R2, UBE2Z, UBE4B, UBR3, UGT8, UHRF2, ULK2, UNC5B, UNC5C, USP30, USP31, USP32, USP47, USP54, UTY, UVRAG, VAPA, VPS35L, VRK2, VSTM2B, WASHC5, WBP2NL, WDPCP, WDR20, WDR44, WDR7, WHRN, WIPF1, WNK1, WSB1, WWC2, WWOX, WWP1, WWP2, YPEL2, YWHAQ, ZBED5, ZBTB16, ZBTB44, ZC3H13, ZC3H6, ZCCHC24, ZDHHC11B, ZDHHC14, ZDHHC2, ZDHHC20, ZDHHC9, ZEB2, ZFAND4, ZFYVE16, ZKSCAN1, ZNF146, ZNF189, ZNF280D, ZNF365, ZNF451, ZNF488, ZNF536, ZNF565, ZNF638, ZNF644, ZNF652, ZNF708
Column: mmc3.xlsx-markers_in_paired_data-Unnamed_8

Paper: PMC10694621 (part 6 of 8)
